Gene lists read by software from the paper's tables and supplementary files (Rummagene). Names were converted to human gene symbols, whatever the organism studied; row order is not kept.

Genes (18): RAB9B, RAB27B, EEA1, ITSN2, HSP90AA1, MYO6, ITSN1, WASHC4, CHMP2B, GOLGA4, FCHO2, HSP90B1, GOLGA8B, AP3B1, GOLGA8A, STON1, DNM1L, CLHC1
Column: MNFR-69-e70311.nxml-TABLE_1-Gene_name

Genes (17): FABP1, APOA1, DGAT2, APOA4, FABP2, MOGAT2, ABCA1, PLA2G2A, PLPP2, NPC1L1, MTTP, APOB, AGPAT2, ACAT2, GOT2, SLC27A1, PLPP1
Column: MNFR-69-e70311-s001.docx-2-Gene_name

Genes (21): AP1S2, DAB2, GOLGA1, AP1G2, STX16, AP3M1, GOLGA5, WASHC2A, STON2, WASHC2C, SNX4, SNX6, VPS4B, SNX2, STAM2, CLTC, EPS15, VPS37A, VPS36, VPS26A, CLINT1
Column: MNFR-69-e70311-s001.docx-3-Gene_name

Paper: PMC12700054
